Paper: PMC13771872
Source: Rummagene, which extracts columns of genes from supplementary tables. Genes are given as human symbols even where the study used another organism, and not in the table's order.

Column: v1.xml-Table_1-Regulator
Genes (10): ADAR, ALKBH5, FTO, IGF2BP1, METTL3, NSUN2, PUS7, WTAP, YTHDF1, YTHDF2
